Gene lists read by software from the paper's tables and supplementary files (Rummagene). Names were converted to human gene symbols, whatever the organism studied; row order is not kept.

Genes (8): GRM8, GRM1, GRM2, GRM5, GRM7, GRM6, GRM3, GRM4
Column: CN-14-540.nxml--Unnamed_0
Caption: mutations, shows that these receptors indeed are not prone to accumulate functional variations (Table **4**)  Residual Variation Intolerance ScoreGRM1GRM2GRM3GRM4GRM5GRM6GRM7GRM8

Paper: PMC4983747
